Paper: PMC6560749
Gene lists read by software from the paper's tables and supplementary files (Rummagene). Names were converted to human gene symbols, whatever the organism studied; row order is not kept.

Column: 12977_2019_477_MOESM5_ESM.docx-0-Gene
Caption: efficient approach, it may have potential off-target effects that could limit its clinical utility [**5**]  Additional file 5: Table S2. List of potential off-target sites
Genes (10): CCR2, CNTN5, DNAJB9, FETUB, MYOC, PTPRN2, RANBP17, RBM19, SLC25A48, UPP2

Column: 12977_2019_477_MOESM6_ESM.docx-0-Gene_name
Caption: we performed T7 endonuclease 1 (T7E1) assay [79] and sequencing analysis as previously described [**6**]  Additional file 6: Table S3. Primers used in the study
Genes (11): CCR2, CCR5, CNTN5, DNAJB9, FETUB, MYOC, PTPRN2, RANBP17, RBM19, SLC25A48, UPP2
